Paper: PMC8034445
Gene lists read by software from the paper's tables and supplementary files (Rummagene). Names were converted to human gene symbols, whatever the organism studied; row order is not kept.

Column: JCMM-25-3537-s002.docx-2-Protein
Caption: sequences of the primers used for the generation of constructs are listed in Table **S1**  Table S1‐S4  Click here for additional data file
Genes (73): ABCE1, ACTC1, AP2M1, ARHGAP23, ASS1, AZGP1, CAPN1, CAPRIN1, CNP, CTNND1, DDX20, DHX15, EEF2, EHD4, EIF3F, EIF4A3, EIF4G1, ENO1, EPPK1, EPS8L2, GANAB, GEMIN4, HNRNPA2B1, HNRNPC, HNRNPF, HNRNPH1, HNRNPH2, HSP90B1, HSPA8, KHSRP, KIF11, LIMA1, MCM3, MCM5, MCM6, MCM7, MOGS, MRPS34, MTHFD1, MYO1C, NPEPPS, OAS3, PCBP1, PFKP, PKP1, PKP3, PPL, PPM1B, PRPF6, PSMC5, RBM10, RIOK1, RNH1, RPL13, RPL4, RPL7, RPL7A, RPL8, RPS8, SBSN, SERPINB3, SERPINB4, SNRNP200, SPTAN1, SPTBN1, SRPRB, TFRC, TPM4, TRIM28, TUBA1A, UQCRC1, WDR77, YWHAH
